Paper: PMC6512321
Gene lists read by software from the paper's tables and supplementary files (Rummagene). Names were converted to human gene symbols, whatever the organism studied; row order is not kept.

Column: v1.xml-Table_2-Subunit
Genes (11): SDHA NDUFS1 NDUFA7 NDUFS2 UQCRC1 NDUFB9 NDUFA5 NDUFAB1 NDUFS6 NDUFA9 NDUFA10
